Paper: PMC7039175
Gene lists read by software from the paper's tables and supplementary files (Rummagene). Names were converted to human gene symbols, whatever the organism studied; row order is not kept.

Column: ol-19-03-1741.nxml--Unnamed_0
Caption: Ventana BenchMark XT automated immunostainer (Roche Diagnostics). The conditions for immunohistochemistry are summarized in **Table I**  Antibodies and conditions for immunohistochemistry and immunoblot analysisGenesMSLNMLH1MSH2MSH6PMS2CCNAERKP-ERKGAPDH
Genes (7): MSLN, GAPDH, PMS2, MSH6, MLH1, MSH2, CCNA2
